Paper: PMC5707401 (part 2 of 5)
Source: Rummagene, which extracts columns of genes from supplementary tables. Genes are given as human symbols even where the study used another organism, and not in the table's order.

Column: 41598_2017_16695_MOESM2_ESM.xlsx-MEX3B_conventional_SILAC_AP-Gene_names
Caption: AP, we analyzed its ability to identify the interaction partners of the well-characterized RBUL PRPF**1**  Supplementary Table 1
Genes (920): MRPL9 CACYBP EFTUD2 RCC1 ATXN2 NCAPD3 NFX1 NSUN4 YWHAH FASN PHF5A MRPL57 GALK1 PFKP HNRNPL MRPS25 POLR2H DDX49 RRP8 PHF6 TXN ATAD3B IMMT PRDX1 ELOB MTO1 MYEF2 SCFD1 SF3B2 RUVBL2 STXBP1 PARS2 THNSL1 SUCLG1 RPL15 MRPS6 GRWD1 KPRP NUP93 GTF2H3 HELZ2 OXCT1 ACAT2 RPS15A MKRN2 CCDC47 XRN1 PPP1CC NUP214 MRPS9 MRPL28 CFL1 PSMG1 ABCE1 CISD1 ZMYM1 UCHL1 ARPC1B RPL8 EIF4A3 EIF2A OTUB1 RPS8 DHX38 UGDH KHDRBS1 PKN2 ARPC3 GRSF1 PSMD10 TRA2A DDX23 GATD3 TCP1 ELOF1 RAD50 SRRM2 DDX1 NPM3 TRMT2A STX12 FASTKD2 POLD3 WDR26 IGF2BP2 PRPF8 U2AF2 RFC1 HADHB ERAL1 RRP15 SLIRP AAAS FTSJ3 TOP3B HMGB1 EEFSEC DSG1 WDR1 PGLS MCCC2 YTHDF2 GFPT1 ATP5F1C RPL27 LARP1 CCT7 TUBB6 TCEA1 ESYT2 KARS1 ASPH CCT2 PDAP1 RPS2 CLK2 HSPB1 RPL22L1 TUBB4A RFC2 PRSS33 RPL3 G3BP1 S100A8 ATP5F1A NOA1 MRPL41 YWHAG NOP58 DPM1 RUVBL1 ENO1 PDXP CCT5 SLC25A6 HAX1 MYO1C GRHPR PPM1F WARS1 MRPL45 ATP5IF1 SLC25A4 CSE1L HIGD1A PYCR3 MRPL23 PRDX5 HSPA8 GMPPB PCBP2 SFPQ PRKCI UQCRC2 DHX57 MRPS12 MCM3 SEC24C ELAC2 ATP10B RPLP2 RPL23 MSH2 PTGES3 YBX1 TIA1 ZBTB21 SERBP1 FAM76A RPL34 PPA1 COMT RPS3A SF3B3 UQCRC1 RPS29 POLR1A IDH3A DDX28 S100A9 SRRT NOP14 STAU2 SNRNP200 TUBB3 PDHB RPS28 PSMD4 SLC25A22 ZC3HAV1 S100A7 MCM6 ELAVL1 ADAR POLD1 NKTR MRPL21 DHX9 TXNDC17 ADK SYNCRIP SART1 DCTN5 MEX3A NMD3 H1-10 PDIA6 DCP1A HADH ANP32A SEC13 CLIC1 XRCC6 DAP3 RCC1L DDX52 MRPL14 PYCR2 CLK3 IGF2BP3 PCNA TP53RK MRPS5 HNRNPR SF3B4 GPATCH4 ECHS1 PUS1 GCAT CHAMP1 AKAP8 DNAJA3 U2AF1 DIS3 TRA2B SARNP RAN LMNB1 CPNE3 RPL29 RECQL5 CLPB DSP SSBP1 MARK2 PCBP1 GTPBP6 MAGOHB EIF3I HNRNPF TNRC6A AP2A2 RPL4 RPS23 HNRNPA1 HNRNPUL1 STAU1 PDE12 GARRE1 NANS NSF CDK5 FARSA DDX50 BCAS2 EWSR1 RPL12 HSP90AB1 PPIA MTHFD1L ZMYND8 HDHD5 RTCA HNRNPDL RPL17 MELK NUFIP2 RPL26L1 C1orf35 H1-3 MRPS34 ACOT8 PRPF3 KRT2 HK1 DNAJB11 EIF2S2 HNRNPM RPL14 MRPS24 RPL6 LENG8 BAG2 CDK13 PMPCB GMPS COA6 SNX27 CAND1 PSMC1 CCT4 TMED10 HSPA5 RNF20 RNH1 MRI1 PARP1 EXD2 STRBP MRPS33 TUBB4B DHX15 PPIL4 RPS14 GADD45GIP1 RPS27 HNRNPD RPL37 RPS25 PSMD2 DYNC1H1 PNPLA6 CPSF1 SGPL1 TOP2A TARDBP MRPS27 ILK H1-0 RBM39 NOLC1 SLC1A5 AP2M1 EIF4G1 HBS1L SFN MRPL12 EEF1D MCM5 SMN1 NDUFA10 CCAR1 MRPL43 MRPS7 YWHAE H1-4 DDX21 SLC25A5 AIMP2 TIAL1 BAZ1A FUBP1 BPHL MRPL1 ZC3H11A DSTN PURA CORO1C PSMC6 SNRPD3 NAMPT RPS18 THOC2 TUT7 SUPT16H ACBD3 AK2 EXOSC3 CASP7 SAE1 FHL1 KIF5B VTA1 MAPRE2 AGPS SRBD1 RBM28 GNL3L NSUN5 PRKDC DHX30 RPS6 RPL18 GTF2I TP53 DPH2 MRPL15 MRPS17 SNU13 H3C15 EXOSC1 SETD1A RPL31 RPL22 HNRNPA3 NAT10 TRUB2 MRE11 ALG1 CLINT1 RRP1B FAM53C AARS2 WDR6 POLDIP3 MIF EMD GNL3 DNAJC3 RPS9 TACO1 EPRS1 RPL37A MACROH2A1 DUS3L P4HB POLR1B HSPA1A LRRC40 PNN SBDS HADHA DDX41 MEX3C RPL36 MCM7 DIMT1 PFN1 XPO1 IDH2 ARCN1 CHTOP TLN2 COPE RPL13 CANX ALDH9A1 RPS16 APOBEC3F JPH1 CRNKL1 SMU1 TIMM50 FIP1L1 CSDE1 GNB1 RCN2 RAB13 NSUN2 RNF214 SSR3 CMAS RPL27A SDHA MAEA H4C1 ACAD11 CLTC VCP TUBB8 VARS1 AHCY POLR1C MSH6 COPG1 PAPSS1 PFKFB3 SSR4 GTPBP4 RPS3 DCD MRPS14 PCK2 MRPL2 VDAC2 FAR1 SLC25A3 METTL13 RAB21 LARS1 RBM8A FAM120C MRPS22 TNRC6B PSMC3 MPG MRPS30 PRPF6 APRT BABAM2 ZC3H15 USP14 MATR3 CCT6B DYNC1LI1 ATP2A2 CCT6A HMGB2 FDPS PITRM1 HNRNPA2B1 CBS SND1 SART3 LAS1L SENP3 SFXN3 SON SFXN1 PELO ASCC3 RALY PABPC4 AKAP8L TES ATP5PO MCAT ETFA ITPA ACTB FSTL5 RNPS1 NCCRP1 RPS24 MRPL24 RPL32 PRDX2 RBM3 CDC7 RPL21 FUS TUBB RPLP1 MDN1 PSMC4 ACLY NUP188 RNF40 TPR RCN1 LBR RPS7 PFAS TARS1 MRPS21 NDUFV1 SNRPD1 CCT8 ZC3H8 IARS2 MYO1B SLC25A1 HELZ GFM1 PGK1 XRN2 COPA POLR2B GTF3C1 SFXN4 ACO2 SDF2L1 RPL5 CSTF1 LUC7L3 MCCC1 RPL23A HSP90B1 TM4SF4 RPL9 AFG3L2 MRPS35 EEF1B2 ZMYM4 DDX46 KPNB1 ERCC3 ABCD3 EIF2AK2 SUPV3L1 ALDOA RPL7 TM9SF3 PRPF31 HDLBP TRMT1L INTS9 PTCD3 AP2B1 LARP4 PCID2 MRPL19 GUF1 CNBP RFC4 SF3B6 LSM14B CDC5L SMC1A HSP90AA1 JUP SLC25A11 SERPINH1 VPS26A SRP14 PUM1 CDC73 RPS19 ALDH1B1 MRPS23 RPS17 SLC25A13 DDX56 SLC25A23 ERLIN2 TSFM NFXL1 MRPS31 CXXC1 CPNE1 UQCRH RPS4X ACSL4 PYCR1 EEF2 ACOT7 SNRPE DLD FEN1 DHX37 HSPD1 EIF4G2 DDX17 POLR3A LRRC47 SF3B1 MRPS11 TCERG1 ANKFY1 SAFB TECR TUFM YBX3 HSDL2 USP16 RPS5 ILF3 MYBBP1A BLM PIP4K2A PHGDH WDHD1 MDH2 WRNIP1 HSPA9 MRPS18C HNRNPK MEX3B EIF4A1 DDX47 MRPL49 IGF2BP1 IARS1 HBB SRP72 NCAPH ARHGEF2 ZCCHC3 EBNA1BP2 MRPL44 AP3D1 TUBG1 SPG7 DDX5 SPTLC1 POLRMT NVL PGAM5 XRCC5 PKM CAD PDLIM5 DARS2 PDHA1 NONO HUWE1 ALDH1L2 TIMM44 SSRP1 FAF2 FAHD1 NOP56 ZFR ACAT1 DAZAP1 RAB7A MTHFD1 CDC45 GLS DCTN2 SNTB2 RPL30 RPL10 PFKL MYCBP2 PARK7 SP1 CNP RPL18A MRPL38 LRPPRC PSMC2 MRPL50 ARIH2 IDH3G ATXN2L SDF4 CHCHD3 PUM2 CPSF7 WDR18 SUCLA2 LSG1 ALDH18A1 MRPL58 DCAF7 PRPF19 MLLT11 EIF3D ACAA2 AIFM1 DDX6 CSRP2 RPL28 UBE2M MSI1 CLPX MRPS26 ABCB10 RPL10A FBRS HNRNPH1 NIFK MRPS28 WDR3 DSC1 RPS12 RTCB HNRNPAB COX5B YWHAZ PIP4P1 MRPL4 AP1M1 PLCG2 PPIH RPL35 RPN1 STOML2 C8orf82 ADNP TFAM PTH2 HNRNPU EEF1G FAU ATAD3A CC2D1A POLR2A KCMF1 IK RBM14 SAMHD1 IDH3B IRS4 MRPL51 RPS15 ZMYM3 CALML5 DDX20 EPB41 SZT2 CCT3 DHX36 SMC3 SF3B5 FBL SMC2 ALYREF ALDH5A1 YWHAB TARS2 LONP1 ELOC CDK12 TRIM25 YWHAQ STXBP3 RPS13 TOMM20 MRPS16 AK1 TOE1 SERPINI2 TRIP6 RPL38 AIMP1 C1QBP PKMYT1 RARS1 HNRNPC CBR1 NARS1 NAP1L1 DHX29 NPM1 RANBP1 KIF23 MRPS15 RPL7A PDIA3 ZNF326 ZC3H7B COPB1 THOC3 FAM186A GNL2 SRM GTF3C4 DNAJA2 EIF4E H1-2 DNMT1 AP2S1 MTREX RPL35A MACROH2A2 MRPL47 FXR1 TBCB MOV10 ACTG1 ARL1 MRPS10 GART NXF1 GAPDH UBAC2 MRPL18 ACADM EIF2D PSMC5 TRIM28 KRT6B EIF2S1 DPY30 FUBP3 MRPS18B AP2A1 SMC4 PIN1 MRPL17 NT5DC1 CTPS1 ABCF2 CKB COPB2 SDCBP SRP68 RPS20 TRAP1 THAP11 FAM120A IDI1 NUCLEOLIN UPF1 MCM4 HNRNPH2 RBM15 NKRF RPL24 ATP5F1B MAGOH DHX40 BUB3 ERP29 HNRNPA0 RPA1 MRPL42 DNAJA1 RBM45 HMBS PA2G4 TTK RPL11 RPL19 TOP1 PDRG1 TRUB1 RO60 SNRPA1 WDR37 ZC3H4 POLR2C JAK1 NACA MRPS2 MYO6 RPA3 MYH9 EPB41L2 SLC27A4 ACP1 VIM ACSL3 YTHDC2 PGP DDX27 RPS11 RECQL

Column: 41598_2017_16695_MOESM2_ESM.xlsx-MKRN1_adapted_AP-Gene_names
Caption: AP, we analyzed its ability to identify the interaction partners of the well-characterized RBUL PRPF**1**  Supplementary Table 1
Genes (1170): NUP98 EWSR1 SAFB2 TAF15 NSUN5 MRPL37 PC BCAS2 POLR1G PRDX3 FIP1L1 CBR1 ACTR1A ETFA CSTB ACADM YWHAE MRPS17 ACSL3 HSPA8 PRPF6 ILF3 SURF4 MRPL27 SMU1 EEF1B2 LMNA HSP90AA1 CMPK1 SRP9 SEC22B TIMM44 GNB1 FARSB SRSF2 SPTAN1 ALG13 NOL9 ALDH1B1 PTBP1 TRIM71 PPIG SLC25A1 TBL2 MOV10 MRPL51 DNAJB11 WDR75 GRHPR UBAP2L ARHGEF2 ZNF326 POLR1A PIN1 SLTM CRNKL1 WDR18 IMMT MKRN1 RPL18 FAM120C WDR36 MRPS33 VDAC2 RPL37A RPL23A GTF2I LANCL1 CSE1L RDH11 DNMT1 WDR3 RBM14 ENO1 ACO2 SLPI VARS1 BPIFB1 YBX3 RPL29 SFXN3 PKP1 MTAP PCMT1 NARS2 PKM PYCR2 WDR1 KHDRBS1 ACTN4 ACLY LAMTOR1 GATD3 FKBP10 S100A2 MCM3 DNAJC8 ADAR RPL7L1 BAZ1B HELZ NNT PRPF40A LSG1 PRRC2C H1-3 TOMM22 CCAR1 CSK TBCA NADK2 ALDH1A1 DAP3 RPL34 HNRNPR TSLIG3B HADHA RAD21 NUFIP2 MRPL15 SNRNP70 PRKRA KIF23 NUP107 PPHLN1 TXN ABCB7 MRPS23 SERBP1 RPL9 TARDBP ZBTB21 BRIX1 PDCD11 RPL23 NSUN2 FKBP3 H1-10 EMD H4C1 ZC3H11A CPSF2 PDCD6IP CCT2 GTF3C5 OTUB1 MYH14 STT3B NIPSNAP1 SART1 HNRNPUL1 NDUFA12 STAU2 ACAA2 DDX56 PABPN1 DCD STMN1 NDUFA6 AGPS FH PYCR1 ECHS1 MAGOH DDX28 SNRPE TLN1 NOC3L CEBPZ MTF2 SRSF1 SF1 NCOA5 BCS1L LEMD3 SARNP FARSA RANBP2 MANF CPSF6 IRS4 TECR BANF1 CHAMP1 DHX15 RPL13 PNP MUC5AC DHX37 RPL17 LARP7 IDH3B AP2A1 MRPS34 LBR IPO5 KARS1 NONO NOP56 FABP5 TMEM132A PFN1 HELZ2 CLPX HSPD1 RPS27L COMT ELAVL2 EIF3A GOLGA4 AP2B1 SF3B4 HNRNPA2B1 UPF3B RPL12 MAT2B SNRPA1 RPS27 NGDN YTHDC1 SGPL1 MYBBP1A SRRM2 RPL7 PARK7 KHSRP MTIF2 AFG3L2 MRPS14 DCAF7 GOLIM4 NPM3 MBD3 RPS15A PES1 ATP6V1B2 EVPL DDX47 PAFAH1B1 PRDX1 ZNF346 GMPS NUP93 PFKP TGM3 JUP FASN MKRN2 HNRNPA0 MRPL13 HSPA9 RPL19 ECM1 SRPK1 RPL28 ATAD3B NDUFAF3 RPL8 DYNC1H1 DCTN5 PRP4K GTF3C1 GNL3L PICALM SRPRB SERPINH1 SSR4 ATP5F1C DDX39B EIF2S1 NSF FAR1 CNP EZR TMSB10 PGK1 SUCLA2 TOP2B NVL MRPL22 PRDX6 NUP50 DARS2 IGF2BP2 PIGR SUCLG1 CTCF PPAN PUS1 RFC2 TP53 FTSJ3 ATP2A2 AP2S1 MAGOHB IBA57 ALDOA YME1L1 ZNF281 NDUFS8 BMS1 ARHGDIA RBM25 RRP1B POGZ RPS19BP1 PDK3 LTF PDHB DSP LRRC40 ABCE1 BUB3 PSIP1 HNRNPF RRP12 RPS8 PMPCA POLR2C ABHD10 ALDH18A1 PSMC6 ANXA1 HAX1 RAB14 PRRC2B RDX ERP44 TIAL1 DAZAP1 PHGDH MATR3 TACO1 HADH MRPL57 ATP5PB VIM KRT2 LAP3 ZC3H14 LARP1B ERP29 POLRMT ABCD3 RPS19 PHB1 S100A14 RCN2 EIF4G1 MRE11 LGALS7 MCM5 SLC25A12 FRG1 RPS23 TMED9 SRSF3 MSI1 CKAP5 DDX39A SF3B1 RBBP6 LUC7L3 ACOT13 GANAB H1-2 MRPL40 NDUFS1 COPG1 HSD17B10 PSMD7 SBDS S100A11 SRRT RPL14 NDUFB10 TRIM28 AARS2 AP2M1 TAGLN2 SLC25A11 CAD DNAJA3 RAB7A MRPL24 CHCHD3 PRDX2 ACTB RPS13 CPNE3 RPL15 EEF1D ME2 BCLAF1 CAPRIN1 FUS JUN RAB21 RACGAP1 PDHA1 PRPF19 RPL10A WDR82 MKI67 DEK UBTF SRP14 HADHB NDUFA7 PELP1 C8orf82 RPL11 CS EMC1 MRPL44 SCP2 GTF3C4 MRPS2 PKN2 MCCC1 CPSF3 SMC3 POF1B PCK2 HSPB1 MRPS35 HSP90AB1 CPSF4 SMARCA4 DDX50 ALDH7A1 SSB WDR33 U2AF2 RPS29 PPIH SART3 ATXN2 HNRNPH1 IDH3A RMP64 PURA PSMG1 WAPL PUF60 TIA1 ERH DDX24 RPS3A MRPS21 RPS6 MRPL19 RPS14 TNRC6B PRPF31 FAM120A HNRNPA3 NUP214 NUMA1 NDUFS6 RBM39 TSFM RSL1D1 HNRNPAB KPNB1 EIF4A3 RPN2 NIPSNAP2 SRSF9 PARP1 MRPL45 NOM1 FEN1 NDUFA2 MACROH2A2 GSTP1 SMC4 UTP14A AK2 TMEM33 PRKCSH SPOUT1 PTGES3 KRI1 UCHL1 IDH3G CDC7 LGALS3 ATIC CBX5 CDC5L AIMP2 BLTP3B DSG1 SMARCA1 LARS1 LYAR TOP1 ANXA11 RPL18A ACIN1 HNRNPU RPF2 CELF1 EMC2 CCT4 SRSF8 LSM3 SMNDC1 RPL38 EFTUD2 ATAD3A LARP4 LARP1 DLGAP5 RPL36 RRS1 EPB41 NDUFS2 HSPA5 ARPC2 DSC1 ACOT7 ACTR2 SLC1A5 LYZ POLDIP2 MUC5B LSM14B TCP1 MTHFD1 RNPS1 CCT7 DLST GNL2 RCC1 AHCY C1orf35 CYB5R3 DCAF13 YTHDF2 CCT6A UBAC2 SRSF7 SNRPD3 TRIM25 MCM7 EEF1A2 SRP68 MRPL46 KTN1 VDAC1 SLC25A5 TUBB MED16 MRPS5 FAM76A CSDE1 PPP1CC RAC1 IGF2BP3 RNH1 NUP43 TNRC6A PHF5A NIFK HNRNPK TOMM20 FBL RP9 RPS20 RTCB ALDH9A1 CFL1 PTCD3 ETHE1 NOP10 NDUFA9 DPF2 PTGR3 BCAP31 DNAJC3 SNRPD2 RPN1 AHNAK DLAT H3C15 UBA1 NDUFA8 FECH RPLP2 SAFB SNU13 DBNL TARS2 PDIA4 GAPDH CHCHD1 HK1 FDPS FUBP3 NDC1 CEPT1 RACK1 SF3B3 SF3B6 RPA1 CALR DHX36 CLIC1 CBS NAMPT ALDH5A1 NXF1 SEH1L NDUFB7 SRSF6 PRRC2A EIF6 RPS16 CTPS2 PAICS SSRP1 TMED10 CCT5 PGRMC1 RPL5 ATP5F1B NHP2 MTMR4 NSA2 TRA2A RPS4X RPL35 MPG MRPL49 MT-CO2 ALDH2 CHTOP LRRC59 H1-0 COX5A TIMM50 HSD17B4 RBM8A HINT2 DNAJA2 CACYBP OXCT1 RBBP7 NFX1 RRP8 OPA3 PEBP1 SPTBN1 NKAP MCM6 MTREX PDE12 POLR1C MRPL2 EIF2S2 IARS1 ZNF207 RPLP1 NUP210 LMNB2 THRAP3 DHX40 NFS1 SRP72 SNRNP200 RPS15 FAHD1 TIMM8A CKAP4 PPA1 SUPT16H RPL3 SUGP2 MTPN DDX6 RPL31 ALDH3A1 RPL6 MAP4 BLM XRN2 ENAH HNRNPDL UPF1 AGK EEF1G CKB MGME1 MIF DDX18 DDX1 SND1 HMGB1 NUCLEOLIN PSMA3 DDX41 JCHAIN U2AF1 PPIA TPP1 PSMC2 HUWE1 SFXN1 MDC1 GMDS PHB2 PRPF8 PRDX5 GLUL MDH2 NUP205 EIF4A1 RPP38 CAMK2D SMC1A LYRM7 STAU1 PGD MEMO1 UBE2M PA2G4 LETM1 S100A9 SDCBP SRM PLD3 RARS1 MYH9 CPT1A PDCD5 ASNS PPIL4 DDX54 SEC13 U2SURP NTPCR MRPL23 ZC3H18 OGDH GCAT SMARCA5 MRPS27 ZFR EBNA1BP2 P4HB MRPS11 ZC3HAV1 MRPS18B HCFC1 MRPS31 UQCRC1 MAPK1 SLIRP RPL35A SPRR3 LMNB1 SFXN4 DHX9 MRPL33 HNRNPD VPS26A RPL32 DDOST FN3KRP NCBP3 RPL21 RRP1 AIFM1 TOR1AIP1 NOP16 SYNCRIP TARS1 PLRG1 SFN FLNA HSPA1A FKBP2 TM4SF4 MRPS15 ACOT1 LRRC47 TRMT1L YWHAZ GCSH SF3B5 RPL27A RBM34 NKRF CDC42 LLGL1 CNBP RBBP4 PPWD1 PABPC4L ATP5MG RUVBL1 TFAM AKAP8L VCP SLC25A3 GRSF1 SLC35F3 ALYREF UTP4 FHL1 CCT3 HNRNPC MYO5A ERLIN2 RPL30 RECQL TCERG1 CARM1 SSBP1 KPLCE RSL24D1 ACOT8 H1-4 MRPL21 MRPS30 MRPL14 CYC1 NDUFS3 HSP90B1 TRA2B NFXL1 SLC3A2 LRPAP1 HNRNPM RBM17 MRPS26 SHMT2 IDH2 PSMB5 AKAP1 RBM10 SORD DHRS7B CLPB TIMCC DDX51 MRPL53 ILF2 MRPL41 RRP15 ATP5ME EPB41L3 MRPL11 CLTC STOML2 HNRNPH3 AIMP1 MTHFD1L HEXB HIBCH PCBP1 BOP1 CCAR2 GTPBP6 ARPC3 RPS21 NDUFB4 RPS11 ETFB ATP5PF PIP CMAS CALU RPL7A ASPM POLR2A HNRNPH2 RCL1 G3BP1 RPS12 NOP2 PGAM5 COX5B S100A8 C1QBP COPB2 IQGAP1 PHF6 MRPS18A KPRP SF3A1 CRNN PFAS MRPL55 MCCC2 PPIB ERLIN1 NOP58 PCNA SRSF11 STUB1 INTS12 PUM1 PSMD10 NCBP1 FAF2 NOL7 TAMM41 KATNAL2 EXD2 RPL22 RPL27 SUPV3L1 TIMM13 NUP155 RBM3 THOC3 DHX30 GPATCH4 MRPS9 SEC24C DDX23 GLS WARS1 RCN1 GATB KIF11 RBM28 DARS1 STIP1 RFC5 CSRP2 DLD WDR46 IARS2 POLR2B DDX27 XRCC6 SDF2L1 EPRS1 MRPL38 ACAT1 DYNC1LI1 RALY NUDT21 DIS3 LONP1 PSMD11 AP1M1 CCDC124 ESYT2 RPS7 TP53RK PRKDC FAU CSTF1 HDHD5 TOP2A TUBB8 RPL10 MYO1C SFPQ NARS1 PDXP OAT UTP15 SNTB2 PDIA3 PSMC5 RTCA EXOSC3 NDUFA5 LARP4B EIF4G2 MRPL39 UQCRH RPS24 ZCCHC3 MCRIP1 ZBTB48 CPSF7 TSLIG3A PPP1CA CALML5 IGF2BP1 EIF3D CAND1 P3H1 PNPT1 KIF5B MRPS25 GNL3 DDX55 NCLN SMC2 STRBP VPS35 MYEF2 TXNDC12 RO60 RPRD1A NAP1L4 IK RAD50 PABPC4 EIF5B SENP3 GMPPB XRCC5 PDIA6 DECR1 ADNP STT3A DKC1 HMGB2 PTMA GTF3C3 MACROH2A1 BAZ1A NOLC1 MAPK1IP1L EEF2 ETF1 GFM1 TXNDC17 ARCN1 TUFM CXXC1 RPS5 ACP1 MMGT1 ATP5PD CPNE1 NOP14 RTRAF UQCRC2 ELAVL1 HNRNPL DDX5 CANX MRPS7 CPSF1 ACSL4 RTTN NDUFS5 POLR2H SNRPD1 ATP5PO MYH10 GTPBP4 GART TBL3 CTPS1 TOMM40 PPP1R8 HTRA4 HBS1L SF3A3 ZNF512 COXFA4 RRP9 MTHFD2 ANXA7 ACADSB CLU CPOX EIF4H RRBP1 CNPY2 NDUFV1 CBR3 SSR3 RPS9 RPS3 RPSA GLRX5 RUVBL2 GSTK1 NDUFA10 TCOF1 RANBP1 ANXA6 TPR TMPO DMBT1 YBX1 ABCF2 RPS28 SNRPF COPA API5 DDX52 FUBP1 NAT10 MRPL28 RPS25 SF3B2 RPL24 CCDC137 PGM1 SDHA MRPS28 EIF2AK2 DDX46 UTP6 LDHB TRAP1 RPL22L1 KCNK1 PABPC1 EIF3I HIBADH DDX10 MRPL20 PITRM1 RHOG PRPF4 PGP SON NME3 SLC25A6 LRPPRC ATP5F1A MRPS22 AP3D1 CTSL G6PD COQ8A GADD45GIP1 SDHB SAP18 DHX29 HDLBP CIRBP TDRD3 SNW1 POP1 RAN ALDH1L2 PNN RPL4 NMT1 RPS18 RPS17 CBX4 ITPA THOC6 LSM12 ATXN2L NPM1 CCT8 MRPS12 FKBP4 UHRF1 MRPL4 ZNF629 SLC25A13 DCTPP1 PURB S100A6 EIF2A DDX17 RFC1 RPS2 DDX21 PSMC3 PMPCB SLC27A4

Column: 41598_2017_16695_MOESM2_ESM.xlsx-MKRN1_conventional_SILAC_AP-Gene_names
Caption: AP, we analyzed its ability to identify the interaction partners of the well-characterized RBUL PRPF**1**  Supplementary Table 1
Genes (826): NKRF MRPL14 HNRNPM AGPS EIF4A3 MEX3A HK1 STAU2 DDX17 HMGA1 HADHB CCT5 GLYR1 FHL1 RBM28 PKP1 NSUN2 TGM3 IK SMCHD1 PDHB UPF3B DDX27 RPS5 RUVBL2 MRPS11 MRPS12 TXN ARCN1 CAMK2G PAIP2 HSPA8 ELOB TSFM SF3B2 RPS17 RBM34 EIF4G1 SRSF2 LGALS7 SF1 MEX3D SLTM NOP10 SART1 SNU13 CBX5 PNPLA6 HAL SPG7 SNTB2 CSRP2 EIF2A PSMD4 RPL17 PLK1 RTRAF HNRNPA3 SNRPD1 AP3D1 RNH1 GTF2I RPS16 KRT2 HMGB1 DDX56 FABP5 MRPS31 PHF5A MYBBP1A RPS11 CENPV NUFIP2 RPS27L NEFM DSP PPAN LSM12 RSL1D1 MRPL41 TP53 FSBP NPM3 STAU1 SLC25A3 SRRM2 HBS1L GRWD1 PDIA6 PCK2 ALYREF RACK1 SFXN1 MTHFD1 MYEF2 MRPS15 CDC7 RFC5 TRMT1L S100A2 SFXN3 ZC3H8 GSPT1 MRPL2 ERP29 AZGP1 TXNDC17 TUBB NAMPT PABPN1 HNRNPK WDR18 NOP56 SRSF7 H1-3 S100A8 THAP11 NUCLEOLIN OXCT1 EHD4 CPSF3 FAR1 MYO1C WAPL SENP3 HMGA2 BANF1 KARS1 RRBP1 RPL12 RPL21 RBM14 SRRT PPP1CC NCCRP1 ACLY HNRNPU SRM MCCC2 SDCBP PTGES3 NOP2 PCID2 SCFD1 HNRNPA0 MRPS28 RRP1B TDRD3 IMPA2 SPRR1B LARP1 RPL14 EWSR1 DKC1 HNRNPAB TCP1 HNRNPR EIF6 ACP1 VDAC2 MKRN2 ZBTB21 ACAA2 RIF1 AHCY RRS1 ELOF1 CCT6B RPP25L MRPL24 H2AC21 RPS23 NACA RPL31 HUWE1 SEH1L ACAT1 ILF2 DPM1 PRRC2C CMAS RBM39 TARS1 RPL34 SAMD1 TRIM28 EFTUD2 HAX1 GFPT1 MCM5 PES1 ALDOA ACIN1 RPL15 DCTN5 NUP214 MRPS27 CLTC RALY HSPD1 LSG1 CASC3 G3BP1 TIMM50 PGP MRPL44 H3C15 SNRPA1 UBTF KIF13B SECISBP2 MCM7 IDH3G HMGB2 RPL35 PHF6 TUBB4A RPL35A SUGT1 ARG1 SNRNP200 RCN1 H4C1 NOC3L RCN2 NONO SRSF1 PLRG1 CNP APOBEC3F TM4SF4 SRSF3 IMMT PUS1 SART3 THRAP3 EIF3I RBM3 EIF2D SRP72 EIF2AK2 GSDMA KIAA1328 RPL4 SPRR2D DPYSL5 PDXP DNAJA2 THOC3 LARP4B HNRNPDL SPTLC1 MRPS7 ZCCHC8 ATAD3A PFAS RANBP2 MYH9 HELZ CLIC1 RFC1 FAF2 KRT6B MPG NOL9 FASN SYNCRIP SFN HNRNPL POLRMT PTBP1 NARS1 MRPS34 GPATCH4 KPNB1 RPN1 TUBB2A PURA LRPPRC ATP5PO DIS3 RPL7 ATAD3B TAF15 AKAP8 ZNF316 IRS4 CASP14 H1-4 AARS2 NDUFA10 UQCRC2 BAG2 DDX10 TRMT2A RPL29 SON KRR1 UNK TOP1 TARS2 PSMC4 SNRPC EXOSC3 MAGED2 DDX52 TUBB8 DSC3 ETFA DDX6 HADH NOP16 IDH3B SNRPD3 S100A9 MYO6 CPSF1 GRSF1 PDCD11 ADAR RPL30 TFAM PTCD3 MAGED1 AP2A2 ANXA1 MRI1 HELZ2 ATP5F1C RPL10 DHX37 LARS1 NCAPH NPM1 DDX50 HNRNPA2B1 RPL9 NAP1L4 MRPS23 LARP4 RBM4 RPLP1 AK6 KCMF1 EBNA1BP2 MATR3 CEBPZ JUP RPS3A MRPS10 ZMYM4 RPL19 KPLCE PGAM5 LBR GART LYAR TNRC6B DIMT1 KPRP HSPB1 RPL8 ALDH9A1 KATNAL2 ADNP EIF4A1 DAP3 MRPL4 RAD50 RPS19 REXO4 PLS3 H1-2 ACO2 NIPSNAP1 FAU MIF PDE12 TUBB2B FUS CALML5 TOP3B XRCC5 PDHA1 ARHGEF2 RPL32 THOC6 HADHA PNN CKAP4 RPS3 NAT10 RFC4 SUCLG1 TOP2A TMED10 PRKDC PSMA1 ENO1 PSMC1 GTPBP4 HSPA1A TACO1 MCM3 NFXL1 SAFB2 SPRR1A FAHD1 NAP1L1 SHMT2 LIG3 TUBB6 GFM1 RPS12 PARP1 PABPC1 RPL18A RTCA COA6 PKMYT1 U2AF2 MACROH2A2 NOM1 RPS21 NMD3 AK2 TRA2A NFX1 MRPL50 SF3B4 YBX1 DSG1 PRPF3 MTPAP CCDC137 MRPL45 SERPINB12 SLIRP SNRPE LMNB2 MRPS35 C8orf33 HNRNPD GMPS TIAL1 SAFB RANBP1 PUM2 SAP18 HPRT1 VIM PPA1 CXXC1 RMP64 PRPF19 MKRN1 TRMT1 MRPS33 DDX21 RPS8 TUBB4B DLD RPL36 RPL24 SSBP1 UTP15 DNAJA1 WDR75 NOP14 HSP90AB1 FTSJ3 FAM120A NUMA1 CCT6A ECHS1 EIF2S1 PGK1 RPS29 AKAP8L CCT8 ECM1 RPS25 PFN1 FAM76A SNRNP70 BAZ1A H1-10 MRPL49 XRCC6 DNAJB6 DNTTIP2 PA2G4 SMU1 NANS TGM1 ATP5IF1 PFKFB3 ATXN2L PRKRA BUB3 SMARCA5 KHDRBS1 DDX18 RPS24 PYCR2 ACOT7 CCT7 OTUB1 RPL27A NGDN NIFK DAZAP1 UBE2M YWHAG ZC3H15 SENP1 DDX47 POLR2H C1QBP PSMG1 ACOT8 P4HB PDIA3 RAB21 NUP93 MRPL15 SUPV3L1 MRPS9 LAS1L PPP1CA FUBP3 MARK2 HNRNPF ITPA ATXN2 PABPC4 WDR37 HDHD5 H1-0 RPL3 SF3B5 XRN2 RPS15 RPP25 HSPA9 CPNE3 CSE1L DDX46 PGD RPS6 IDH2 RPL11 EMD PHGDH CCT4 HNRNPH3 SLC27A4 RAN CAPRIN1 RPS4X PSIP1 SSRP1 NOP58 COPG1 CCDC47 PRPF31 FDPS RTCB ABCF2 U2AF1 UCHL1 SLC25A6 TNRC6A DDX54 MKI67 ILF3 POF1B SERPINH1 ATP5F1B SRP14 PPIA RPS13 MRPS18B CAMK2D BCLAF1 SF3B3 SLC25A4 ERH FUBP1 MDC1 PSMC5 RCC1 POLR1A SRSF9 POLR2B ZC3H11A DSC1 CSTF1 RPL27 RPL23A MRNIP HSPA5 SLC25A11 RPL7A POLDIP3 SPOUT1 YBX3 RPLP2 FBL EEF1G DHX57 SREK1 TIA1 ASCC3 EPRS1 ASPM COPB1 COMT CTSD ZCCHC3 SUB1 RPL22 MAP7D1 RRP12 RPL37A CDC5L PPIH RPS2 TLN2 POLR1C CAD SRP68 RPS27 RBM15 EEF2 IGF2BP1 MRPL19 STOML2 PIN1 RPL38 PCBP2 ATP5F1A NXF1 TARDBP LMNA PSMD10 ANP32A MRPS24 SGPL1 DDX41 LMNB1 MAPRE2 COPA STRBP PPP1R8 MTHFD1L CBR1 ABCD3 MRPS14 ADSS2 RPL37 EEF1B2 GTF3C4 RPS7 MRPS25 NEFL SBDS ZC3H4 WDR3 EIF4E AP2M1 TMPO PIP MOV10 BCAS2 DHX29 NSUN5 SEC13 IARS1 DCD HNRNPH1 DNAJA3 RPL28 SFPQ PUM1 SF3B6 ACADM RPL23 ELAVL1 RPS15A SMC3 RPL5 MRPS22 VCP CLPX CPSF6 GNL3 PKM TCEA1 HNRNPC RPS20 RPL10A SDHB PMPCB NOL11 MRPS26 PSMC6 DDX5 TP53RK DCTN2 HIGD1A BRIX1 CBX3 CNBP RPL7L1 SUGP2 HDLBP CCT3 MRPS17 ASPRV1 CALU CFL1 NOLC1 MRPS5 PRDX2 CCT2 AP2A1 UPF1 FARSA MCM6 FIP1L1 POP4 NUMB PCBP1 RAB7A ZNF326 EEF1D SBSN DHX9 HP1BP3 TRA2B AIFM1 GPRASP2 MEMO1 YWHAE CDK5 LRRC47 RPL6 RNPS1 UBA1 ZC3HAV1 CTCF DHX36 GATD3 CHTOP CDSN SDHA STIP1 ZNF512 RPL13 TUFM MYO1D ARL1 DHX30 SLC25A13 DARS2 MRPS2 BLMH EIF2S2 DYNLL1 EXD2 USP16 KIFC2 SRSF11 MRPS21 LARP1B DHX15 IGF2BP3 HNRNPH2 NUP107 ALDH18A1 RPS18 PCNA YTHDF2 FEN1 PRRC2A H3-7 HNRNPUL1 PRDX1 SLC25A5 TUBA1C CKB MELK GAPDH MRPL47 TPR UQCRH SPRR2G MYO5A MCM4 DDX1 RBM8A CHAMP1 RPSA CAT RPS9 WARS1 MACROH2A1 RPL18 MSI1 RPS14 S100A7 BAZ1B SUPT16H POP1 MRPL23 TRIM25 DNAJB11 IGF2BP2 EIF3D HSP90B1 GNL2 CSDE1 SERBP1 TCOF1 TES

Column: 41598_2017_16695_MOESM2_ESM.xlsx-MKRN2_adapted_AP-Gene_names
Caption: AP, we analyzed its ability to identify the interaction partners of the well-characterized RBUL PRPF**1**  Supplementary Table 1
Genes (1414): PRPF40A SNRNP70 RPTOR NARS1 BLM CPSF6 FUBP3 WDR33 ACTL6A GALK1 EPB41L3 HK1 PCBP2 NIPSNAP2 SIN3A PSMD2 ACBD3 TAMM41 TPR AKR7A2 HIBCH DRG1 NUP50 EIF2AK2 GTF3C2 C1orf35 SCP2 SCYL2 RPL4 DNAJB12 RPS27 VAMP7 CPNE3 ARV1 CAND1 GADD45GIP1 EIF3I PDIA4 SLC1A5 SSBP1 SCRIB ARHGDIA PIAS1 ERLIN1 DNAJC7 NEK9 HUWE1 PAXIP1 RPS23 ANP32E HINT2 SND1 COPE OPA3 GPT2 DDX27 RPS29 PRPF6 XPOT MRPS17 CSE1L CNPY2 HSPA8 CSK PRDX3 RPLP1 VDAC3 CDC16 TMX1 GATD3 UQCRC1 QNG1 NSFL1C JAK1 DHX30 ABCF2 EMD SNTB2 FBXL20 MTCH2 RPRD1B CCT7 ETF1 FTSJ3 SUCLG1 LSM3 SERPINH1 COX7A2 PDCD11 P4HB PYCR3 WARS1 TRA2B RPL10A DCTN4 RPLP2 TMEM11 DPY30 SEC24C HNRNPR LSM2 MRPS21 OCRL HNRNPA0 RUVBL2 MRPL53 NHP2 MAP4 BTAF1 EIF3D MRPL37 OTUB1 DDX17 PHB1 DHX15 IDH3G PNPLA6 LMNA BUB3 PYCR2 MRPL13 RPL3 POLD2 SDHB NOA1 RFC2 RPL15 COX4I1 MSN GRSF1 MCCC1 TFAM LGALS3BP LONP1 PREB PSMC5 NOP2 NDUFA5 MCM5 ENY2 DLAT CDC5L CCT2 SAMM50 RBM28 RPS12 LARS1 NCAPH RPL24 RBM39 MRE11 MTPN TIMM9 MED16 DIS3 MRPL10 U2SURP VAPA CHCHD3 CDC7 CCAR2 CANX ADPRS HNRNPH1 STMN1 PFN1 ILF2 MSH2 IARS2 NACA FAU HSD17B4 EEF1D ASPH KIF2A EDF1 HSP90AB1 PYCR1 NDUFB4 SZT2 PTGR3 MYH10 TRIP6 MRPL40 CBLN4 MYH9 PDE12 DKC1 LYAR PFAS HSD17B7 MYCBP2 MRPS33 ENO1 CAMK2D MTHFD2 GCN1 MAPRE2 MRPS2 PSMD14 PSPC1 TMPO MIF RAC3 HNRNPU TES ALDOA NUMA1 SUGP2 SUMO1 THOC2 AP1M1 CSTF1 NAMPT SETD2 IDH3A UBAP2L DNAJB6 AIMP2 PRDX6 AGL ESYT2 TCERG1 PRPF31 ZNF281 MRPL2 XRCC6 STAU1 RPS27L HNRNPA2B1 ZNF207 SKIC3 VIPAS39 RPS8 RTCB MRPL20 MRPL38 MTIF2 MRNIP HSD17B12 CMPK1 ETFA DHX40 PISD CELF1 FBL SSRP1 SRSF7 SYF2 ABCE1 NDUFA2 MAP1B RBM8A MATR3 SURF4 PDIA6 GLYR1 HCFC1 PAICS INTS7 KPNB1 WDR70 MRPL16 SEC61A1 ALDH1B1 SRPK1 CALML5 RPS13 SORD RPL7 IMMT HIBADH NOLC1 GFM2 H3C15 TRMT2A TRRAP HMGB2 DENR DDX5 KIF1A SMARCA4 SFXN1 RPL11 UQCR10 MRPS35 MID1 SRSF5 AAR2 POLR2H FN3KRP IK PRMT3 GTF3C1 ALDH1L2 BCKDHA TUBB6 MYO1B CNN3 PGD CKAP4 TOMM20 TOP2A SFPQ RO60 YBEY GNL3 NUP133 MRPL27 CEBPZ XPO1 SEC22B NKAP PLOD3 MRPL1 LSG1 NDUFA10 PUS1 EIF3F ITPA SCFD1 VDAC1 TCOF1 SYNCRIP VPS33B LMNB1 UBXN1 MRPS18B SNRPD1 G3BP1 HECTD3 DHRS4 PELO DCTN5 NSF DDX50 RPL14 HIGD1A ATIC SLC35F3 SMC1A NUP62 DUS3L SKP1 HNRNPH2 GOLGA4 NONO RPL19 IMPDH2 GPR50 IRS4 PSMB5 SRP72 GOLIM4 MARS2 RBBP4 RPS25 NSUN5 HNRNPH3 EARS2 MYO19 STOML2 TIMM50 NUP98 FLNA FANCI MRPL17 DDX6 L2HGDH POLD3 RBM7 TXNDC12 NDUFA8 PUF60 CPNE1 AARS2 PGAM5 WDR3 COXFA4 FKBP2 UBAC2 RBM34 ZW10 PSIP1 SLC25A12 YBX1 RPL18 RPL5 BPHL MRPL33 HSPB1 PPOX PPP6C CNBP ATP5IF1 TRUB1 AAAS PDS5B RPL21 SRSF1 MRI1 DSP MRPL44 RPSA RRBP1 MRPL58 SARNP ATXN7L3B RPS9 EBNA1BP2 FAM76A NUP107 TP53RK MRPL46 EIF3A RPS20 SMCHD1 UBE3C PTMA KPNA6 POLRMT COMT DYNC1H1 TBL2 NDUFB9 HNRNPAB HNRNPL TRMT10C YWHAQ FLNC ANAPC7 EPB41L2 SMC3 SLC25A1 NDUFS8 PURA VARS1 CBS RPL23 PRPF3 IQGAP1 NUP88 SRM UGDH GNB1 NAP1L1 TARDBP ERCC3 CDC45 EFTUD2 FASN NSA2 C8orf82 SNW1 TTF2 DHX37 ZMYM4 PPP2R1A ALDH5A1 CD2BP2 MRPS10 SLC30A9 PGRMC2 VPS26A ACTR1A PSMA3 RPL7A EXD2 MRPL23 FKBP10 RPS15 MRPS12 ANLN ADAR ELAVL1 KIF5B TMED10 FECH IDH3B CDC42BPA MSH3 ALDH18A1 RHOG SNRNP200 ARL2 MSH6 ACOT7 CPSF7 TSFM ZC3H4 GLS UCHL1 SF3B6 MCM4 LRRC47 MAGOHB MACROH2A2 EEF1B2 EIF2D DDX47 PSMB2 PGP PLK1 CTPS2 RPS7 MRPS23 EIF6 SCML2 STT3B RICTOR TUBB8 POLR1D VTA1 LARP7 KDM1A LETM1 DHX9 EIF3B SHMT2 NDUFB7 AGPS SLC27A4 AIFM1 POLR2A EIF4A3 BAZ1A ERH DAZAP1 ETFB P3H1 RBM25 CDO1 HAX1 DDX20 ACAD11 MRPL9 PSMC4 RPL10 RPL34 RBM26 TARS2 GNL2 ACADSB PIP4P1 RRP12 CLN6 FAHD1 NUDT5 NGLY1 IRAK1 HNRNPK POP1 KPNA3 EPB41 RPL38 FAF2 MPRIP FAR1 ABHD10 EIF4A1 RPL29 SEC24A AIMP1 SMARCA1 ASPSCR1 NAT10 TPP1 PRPF8 PARK7 PABPN1 SAE1 ATP2A2 VPS35 NFXL1 CCDC137 NOP16 OBI1 SLC25A21 PARP1 DPM1 PRDX2 HSPA5 RPL22 QRICH1 CTNNBL1 CLIC1 PPAN HECTD4 DCD SGPL1 SSR4 OXCT1 MRPS5 TFIP11 PPP1R8 PRDX1 GSTCD UHRF1 HSP90AA1 RPL36 CCT4 AUP1 PPIA AKAP1 PRPS1 RFC3 CEPT1 ACAA2 EIF4G2 AKAP8 SART3 MRPL21 PRPF4 AP2A1 ACOT8 AP2S1 ALYREF CLINT1 WAPL PSMD3 NVL TFB1M MT-ATP8 MCM3AP MRPL22 EPRS1 LARP4 ACTG1 SSU72 AHNAK SF3B1 LSM12 TUBB2B PHF5A SPTLC1 IPO9 ADSS2 ALDH2 RPL27 PCMT1 EEF2 DCTPP1 PNPT1 LRPPRC HSPA1A RANBP1 SPG7 NIPSNAP1 SRRM2 DHRS7B RPL17 PMPCB MYO1D ACIN1 SF3B5 ATP5F1D PRP4K RAN ACTB RFC5 RBBP7 NUP153 LRSAM1 JUN CCT6A KIF11 PPIB PFKM CDC27 UQCRQ COX6C JUP SDF4 BSG FUBP1 ATAD3A SNRPE TIMM8A FKBP3 MSI1 MRPL49 TYSND1 RPL13 SBF1 RPN2 ERP44 POLR2E SLC16A1 DDX39A RPL12 ALG1 NUP188 FEN1 USP5 PCNA TBCB CACYBP OGDH NUFIP2 PRPSAP2 RANBP2 DLD CXXC1 WDR36 PI4KA PDCD6IP ARHGEF2 AP2A2 CSDE1 DDOST RBM15 AFDN PRKCI ATP2B1 CTPS1 ATP1A1 POLR1H PES1 MRPL14 SLC25A5 MTHFD1 ACO2 SLC25A3 TMEM109 SKIC8 HSPD1 MRPS15 MRPS30 RABL3 WDR82 MKRN2 EIF4H CRNKL1 RCN2 MTHFD1L LAP3 NDC1 PCBP1 MRPS28 LIMD1 RPL32 CBX3 RBFOX2 GRHPR SLC25A22 TXNDC5 YWHAH HSPA9 MAD2L1 MRPL4 FBLL1 CFL1 MPG YWHAZ NAP1L4 RPS17 MRPS16 MAZ P4HA1 CCDC124 PPM1F IGF2BP1 CTBP2 NUP155 POLR1A PSMC2 VIM RFC1 AP3D1 GAPDH AKAP12 RPL8 PTMS ACLY LRPAP1 RPS18 AHCY POLR2L NDUFS1 SUPV3L1 XRN2 RAB21 SMC2 ZMYM2 CKAP5 SNRPD2 NT5DC1 YTHDF2 GSTP1 POLR2B PTGES3 RRS1 WDR1 COX5B SLC3A2 GTF2I PRKCSH NKRF NCBP1 POGZ THAP11 ERAL1 GSTZ1 RANGAP1 EIF2S2 MRPL19 DHX36 MCM3 FABP5 MRPL43 NDUFS5 VKORC1 MCCC2 FHL1 MTO1 BRIX1 MRPS11 LRRC59 MCM7 AP2M1 TIAL1 RPN1 MRPS24 TUBB4B MRPS34 PGK1 GSTK1 PLEKHA1 NEFM TMEM258 NTPCR ZC3H11A OXA1L EIF2S1 UBE2M ADPGK MRPS27 DCAF7 RTCA AGK CCT5 NBN DNAJC3 RP9 UTRN PSMC3 SLC25A15 HSD17B10 PFKP NPM1 ESYT1 SERBP1 MYO6 ARCN1 NR2C2 MAEA TAF6L TUBB4A CALU HNRNPD ATAD3B SLC25A13 RPL37A SRSF9 EXOSC3 PRKDC TMEM33 RCL1 RPF2 MRPL55 KARS1 PPIL4 PKN2 RPS11 RAD50 PMPCA PCK2 HK2 SRSF3 PSMD4 GTF3C5 NFS1 CHTOP FASTKD2 PPIH DECR1 NOL9 DDX41 MRPL24 PHF6 DSG1 ACP1 UBTF PITRM1 MOV10 ANKRD28 TRMT2B NCLN DDX1 IGF2BP3 SON PELP1 PNN TRIM28 PHGDH KCMF1 PTCD3 TMEM209 TUBB2A NUCLEOLIN NPM3 CCT8 GTF3C4 ALDH9A1 HBS1L C19orf25 SDHA ATP5PD ANXA6 HACD3 EWSR1 SRP68 CKB PRPF19 CTCF KHDRBS1 CLTC HMGB1 CTSL ERP29 DNAJB11 EIF5B NOP56 SEC23A MLF2 SRP54 SPTAN1 EXOC4 COPB1 PPWD1 LLGL1 COPG1 MRPS31 ADNP PDXP ITCH OAT RRP8 MRPS9 GRPEL1 IBA57 YWHAG RAB7A NOC2L GANAB TACO1 MYEF2 DAP3 PDHB REPS1 DYNLL1 NNT DNAJC10 DNAJA2 BRD10 TRIM25 YME1L1 AP2B1 DDX28 ZC3HAV1 BCAP31 LIG3 DDX21 H2BC26 UQCRC2 ZC3H18 PSMC1 RAI14 SDCBP POLR1C H1-2 CHAMP1 SSR3 KLC1 SUGT1 SBDS GRN WDR18 RPL30 CAPN2 THOC3 EIF4G1 NIFK HSP90B1 TECR BCKDHB NUP214 NDUFB3 MRPL41 SEH1L BCAS2 SAMHD1 CDC37 MMGT1 RPS6 CDC42 PHB2 EIF4E WRNIP1 SAMD1 SRP9 GAK MRPL15 ITPR3 NXF1 GTPBP4 FASTKD5 TRMT1L HNRNPC CSPG4 PIN1 FIP1L1 LUC7L2 MTPAP PDK3 NOC3L SF1 PKM NDUFS2 ACAT1 ZMYM3 LMNB2 ANAPC1 SFXN4 MDH2 RPS5 WDR75 RALY ATP5F1B MACROH2A1 MRPL28 NDUFA13 H4C1 ATP5PF RPA1 GFPT1 NMT1 WDHD1 COQ8A HNRNPM MCAT GATB IARS1 RCN1 TIMM44 PPA1 SEC13 NUP210 SF3B2 RRP1B RNF138 SLC25A19 H1-10 RAB2A ECHS1 ZC3H7A ATG16L1 AK2 RPS28 GTPBP1 AKAP8L DDI2 RSL1D1 GRWD1 FKBP4 PNO1 HDDC2 FDPS PTPMT1 CARM1 CNP MCM6 LARP4B RNPS1 POLDIP2 PPP1CB RPS21 EZR RPS15A MGME1 COPA SNX27 HADHA ZC3H8 FARSA CSRP2 SCAMP3 OSGEP CS EXOSC9 H1-3 SMU1 TMEM165 RARS1 NDUFAF3 ELMO1 EEF1G TM9SF3 RCC1 RPL9 ZCCHC8 PRPS2 RPL35 RUVBL1 CLPX NARS2 MRPL11 SMARCAD1 TP53 CDK13 ERLIN2 CPOX IKBKG SDF2L1 HADH PSMC6 STRBP AHSA1 STIP1 HSDL2 NLRX1 CCDC47 FARSB FUS RPL35A GCAT ACSF2 C2orf72 EEF1A2 CHCHD1 H1-0 AFG2B MGST2 NDUFA9 PPIL1 RNH1 TRAP1 TSLIG3B PDIA3 IPO7 HDLBP PSMB1 ANKRD26 SRPRA COLGALT1 NDUFV2 RPL18A SETD1A HADHB MRPL57 CCT3 ELOC SENP3 NCBP2 ILF3 RPS3 PLRG1 LSM14B ATP5PO CAPN1 CMAS THOC6 RPL31 RAB10 SMARCA5 MYBBP1A ABCD3 DNAJA1 NUP43 YARS1 PA2G4 SFXN3 PARS2 ZNF326 LBR KPRP TUFM SUCLA2 MAPK1IP1L CYC1 TXNDC17 NUP205 SUPT16H PKMYT1 HNRNPA3 NSUN2 ASNS SLTM PRKCD MRPS6 WNK1 THRAP3 SLIRP POLR1B RPL23A UPF1 GTF3C3 CPSF4 RDH11 TCP1 ACADM PSMD12 IDH2 INTS12 SRRT VDAC2 MRPL48 SKIC2 COX5A MRPS14 RPL27A MYO1C DDX42 MRPL39 CDKN2AIP EDC4 PAFAH1B1 PTPN1 HELZ SF3A1 PFKL MRPL18 SNRPD3 BAG3 GNL3L RPS4X HDHD5 NOM1 SLC25A6 NANS TARS1 TOMM70 AFG3L2 ZFR BCS1L RAB13 STT3A MRPS22 CTNND1 NOP14 KATNAL2 RECQL SF3B3 ATXN2 MDC1 ILK ANKFY1 GLRX5 NR2C1 DNAJC8 TAGLN2 EML4 LYPLA1 ABCF1 CBR1 CLPB MTREX IPO5 PPIL2 RHOT2 NOP58 KCNK1 ATP1B1 YWHAE CNTLN TRA2A API5 PRRC2B MRPS26 DHX29 SLC25A11 PLAA NMD3 MRPS7 ACTN4 RPL6 AGFG1 PDHA1 ADSL VWA8 ALG2 XRCC5 KTN1 PPP1CC SRP14 NUP93 TBL3 TIMCC PCID2 CCAR1 NSUN4 CSTB POLDIP3 TXN VCP RPS2 PC PPP1R10 ACAT2 RFC4 SF3B4 SACM1L CDK5 RPS19 CAD MRPL50 RPL28 TLN1 POLD1 TUBB3 NDUFS6 ITPR2 RPS16 ECT2 SSB GMPS SNRPA1 TIA1 HSPA4 PTBP1 SEC16A PYGL GART DLST ALDH7A1 SNU13 ATP5MG RBM3 CDC73 SMC4 ATP5F1C KHSRP MRPL45 RPS3A PSMA1 MRPL51 RMDN3 ZC3H14 NCOA5 RHOC RPS24 NDUFS3 FAM120A MT-CO2 PRDX5 UQCRH RBM10 DDX46 DDX39B PTPN11 LEMD3 FXR1 DNMT1 KNL1 NDUFA6 RAB8A VAPB USP39 MACROD1 UBA1 PSMD10 ACSL4 PBRM1 U2AF2 EIF2A GPATCH4 DNAJA3 SENP1 MRPS25 NFX1 C1QBP GFM1 DDX18 SRSF2 CALR MANF TOR1AIP1 DEK COPB2 PGRMC1 PPM1G CYB5R3 HNRNPDL ATP5PB TOE1 ATP5F1A ME2 HTATSF1 TUBB DDX23 ACSL3 DARS2 HNRNPF MAGED1 SMNDC1 EIF3E PABPC4 RBM14 MDN1 LRRC40 RPS14 CAPRIN1 EMC1 GMPPB
